Paper: PMC6591313
Gene lists read by software from the paper's tables and supplementary files (Rummagene). Names were converted to human gene symbols, whatever the organism studied; row order is not kept.

Column: Table_5.xlsx-Sheet1-Supplementary_Table_S5_Correlation_coefficient_r_value_for_splicing_factors_and_prognosis-related_alternative_splicing_signatues_in_pancreatic_ductal_adenocarcinoma
Caption: are significantly associated with each other (r > 0.8, p < 0.01, Figure 9; **Table S5**)  Click here for additional data file
Genes (18): PTBP2, KHDRBS1, NOVA1, SF1, ELAVL3, TARDBP, PTBP1, RBFOX2, RBMX, SRRM1, HNRNPD, HNRNPL, TRA2B, ZRANB2, HNRNPH3, SYNCRIP, RBM4, SFPQ
